Paper: PMC3760995
Gene lists read by software from the paper's tables and supplementary files (Rummagene). Names were converted to human gene symbols, whatever the organism studied; row order is not kept.

Column: v1.xml-Table_2-Gene
Genes (48): AFF1 ANKRD55 ANO4 ARHGAP20 BCAS3 BCHE BZW2 CACNA1G CAMK4 CLMN CRADD CSMD1 CTNNA2 CYCS DMXL1 DOCK3 ELMO1 EXOC4 FMN2 GABRG3 GPC6 HECW1 LIMS2 LIPC MAN2A1 MEGF10 MOBP MRPL10 MYO16 NCS1 NKAIN2 OSBPL7 PARVB PDE7B PLEKHG1 PLPP4 PRRC2C PSMA1 RRAS2 SAP30L SLC4A8 SP6 SPON1 ST18 STK32B TGM6 TSPAN13 VAT1L
